Paper: PMC7791537
Source: Rummagene, which extracts columns of genes from supplementary tables. Genes are given as human symbols even where the study used another organism, and not in the table's order.

Column: nihms-1600179.nxml--Gene
Caption: genes and three MRPL genes have been identified to cause mitochondrial disease in humans [**Table 3**]  Clinical phenotypes of mitochondrial ribosomal protein disordersSmall subunitMRPS2MRPS7MRPS14MRPS16MRPS22MRPS23MRPS28MRPS34MRPS39 (PTCD3)Large SubunitMRPL3MRPL12MRPL44
Genes (17): TARS2 EARS2 AARS2 PARS2 HARS2 DARS2 CARS2 SARS2 YARS2 VARS2 RARS2 LARS2 FARS2 IARS2 WARS2 NARS2 MARS2
